Source: Rummagene, which extracts columns of genes from supplementary tables. Genes are given as human symbols even where the study used another organism, and not in the table's order.

Genes (5): CD4, CD68, CD8A, DPP4, SMN1
Column: pone.0227889.s001.docx-0-Antibody
Caption: described [20]. Antibodies targeted DPP4, CD20, CD4, CD8, CD68 and smooth muscle alpha actin (**S1 Table**)  Antibodies used for immunohistochemistry.(DOCX)  Click here for additional data file

Paper: PMC6977716
